Paper: PMC11665839
Source: Rummagene, which extracts columns of genes from supplementary tables. Genes are given as human symbols even where the study used another organism, and not in the table's order.

Column: SYB2-18-238-s001.xlsx-Sheet1-TF_A_name; SYB2-18-238-s001.xlsx-Sheet1-TF_B_name
Genes (553): ALX3, ARGFX, ARNT2, ASCL1, ATF2, ATF3, ATF4, ATF6, ATF7, ATOH7, BACH1, BACH2, BARHL1, BARHL2, BARX1, BARX2, BATF, BATF3, BCL6, BCL6B, BHLHE22, BHLHE23, BHLHE40, BHLHE41, BSX, CDX1, CDX2, CDX4, CEBPA, CEBPB, CEBPD, CEBPE, CEBPG, CENPB, CLOCK, CREB1, CREB3, CREB3L1, CREB3L4, CREM, CTCF, CTCFL, CUX1, CUX2, DBP, DLX5, DLX6, DMRT3, DMRTA2, DMRTC2, DPRX, DRGX, DUX4, DUXA, E2F1, E2F2, E2F3, E2F4, E2F6, E2F7, E2F8, EBF1, EBF3, EGR1, EGR2, EGR3, EGR4, EHF, ELF1, ELF2, ELF3, ELF4, ELF5, ELK1, ELK3, ELK4, EMX1, EMX2, EN1, EN2, EOMES, ERF, ERG, ESR1, ESR2, ESRRA, ESRRB, ESX1, ETS1, ETS2, ETV1, ETV2, ETV3, ETV4, ETV5, ETV6, EVX1, EVX2, FERD3L, FEV, FIGLA, FLI1, FOS, FOSL1, FOSL2, FOXA1, FOXA2, FOXA3, FOXB1, FOXC1, FOXC2, FOXD1, FOXD2, FOXE1, FOXF2, FOXG1, FOXH1, FOXI1, FOXK1, FOXK2, FOXL1, FOXN3, FOXO3, FOXO4, FOXO6, FOXP1, FOXP2, FOXP3, GABPA, GATA1, GATA2, GATA3, GATA4, GATA5, GATA6, GBX1, GBX2, GCM1, GCM2, GFI1, GLI2, GLI3, GLIS1, GLIS2, GLIS3, GMEB2, GRHL1, GRHL2, GSC, GSC2, GSX1, GSX2, HAND2, HES1, HES2, HES5, HES6, HES7, HESX1, HEY1, HEY2, HIC2, HIF1A, HINFP, HLF, HMBOX1, HNF1A, HNF1B, HNF4A, HNF4G, HOXA1, HOXA10, HOXA13, HOXA2, HOXA4, HOXA5, HOXA6, HOXA7, HOXA9, HOXB13, HOXB2, HOXB3, HOXB4, HOXB5, HOXB6, HOXB7, HOXB8, HOXB9, HOXC10, HOXC11, HOXC12, HOXC13, HOXC4, HOXC8, HOXC9, HOXD10, HOXD11, HOXD12, HOXD13, HOXD3, HOXD4, HOXD8, HOXD9, HSF1, HSF2, HSF4, IKZF1, INSM1, IRF1, IRF2, IRF3, IRF4, IRF5, IRF6, IRF7, IRF8, IRF9, ISL2, ISX, JDP2, JUN, JUNB, JUND, KLF10, KLF11, KLF13, KLF14, KLF15, KLF16, KLF17, KLF2, KLF3, KLF4, KLF5, KLF6, KLF9, LBX1, LBX2, LEF1, LHX1, LHX2, LHX5, LHX6, LHX9, LMX1A, LMX1B, MAF, MAFA, MAFF, MAFG, MAFK, MAX, MAZ, MEF2A, MEF2B, MEF2C, MEF2D, MEIS1, MEIS2, MEIS3, MEOX1, MEOX2, MGA, MITF, MIXL1, MLX, MLXIPL, MNT, MNX1, MSANTD3, MSC, MSGN1, MSX1, MSX2, MTF1, MXI1, MYB, MYBL1, MYBL2, MYC, MYCN, MYF5, MYF6, MYOD1, MYOG, MZF1, NEUROD1, NEUROD2, NEUROG1, NEUROG2, NFATC2, NFATC3, NFATC4, NFE2, NFE2L1, NFIA, NFIB, NFIC, NFIL3, NFIX, NFKB1, NFKB2, NFYA, NFYB, NFYC, NHLH1, NHLH2, NKX2-2, NKX2-3, NKX2-5, NKX2-8, NKX6-1, NKX6-2, NKX6-3, NOTO, NR1D1, NR1D2, NR1H4, NR1I2, NR1I3, NR2C1, NR2C2, NR2F1, NR2F2, NR3C1, NR3C2, NR4A1, NR4A2, NR5A1, NR6A1, NRF1, NRL, OLIG1, OLIG2, OLIG3, ONECUT1, ONECUT2, ONECUT3, OSR1, OSR2, OTX1, OTX2, OVOL1, OVOL2, PAX1, PAX3, PAX4, PAX5, PAX6, PAX7, PAX9, PBX1, PBX2, PBX3, PDX1, PHOX2A, PHOX2B, PITX1, PITX2, PITX3, PKNOX1, PKNOX2, PLAG1, PLAGL2, POU1F1, POU2F1, POU2F2, POU2F3, POU3F1, POU3F2, POU3F3, POU3F4, POU4F1, POU4F2, POU4F3, POU5F1, POU5F1B, POU6F1, POU6F2, PPARD, PPARG, PRDM1, PRDM4, PROP1, PROX1, PRRX1, PRRX2, RARA, RAX, RAX2, RBPJ, REL, RELA, RELB, REST, RFX1, RFX2, RFX3, RFX4, RFX5, RFX7, RHOXF1, RORA, RORB, RORC, RREB1, RUNX2, RUNX3, RXRB, RXRG, SCRT1, SCRT2, SHOX, SIX1, SIX2, SMAD3, SMAD5, SNAI1, SNAI2, SNAI3, SOHLH2, SOX10, SOX12, SOX13, SOX14, SOX15, SOX18, SOX2, SOX21, SOX4, SOX8, SOX9, SP1, SP2, SP3, SP4, SP8, SP9, SPDEF, SPI1, SPIB, SPIC, SREBF1, SREBF2, SRF, SRY, STAT1, STAT3, TBR1, TBX1, TBX15, TBX18, TBX19, TBX2, TBX20, TBX21, TBX3, TBX4, TBX5, TBX6, TBXT, TCF3, TCF4, TCF7, TCF7L1, TCF7L2, TCFL5, TEAD1, TEAD2, TEAD3, TEAD4, TEF, TFAP2A, TFAP2B, TFAP2C, TFAP2E, TFAP4, TFCP2, TFDP1, TFE3, TFEB, TFEC, TGIF1, TGIF2, TGIF2LX, TGIF2LY, THAP1, THAP11, THRB, TLX2, TP53, TP63, TP73, TWIST1, UNCX, USF1, USF2, VAX1, VAX2, VDR, VENTX, VEZF1, VSX1, VSX2, XBP1, YY1, YY2, ZBED1, ZBTB12, ZBTB14, ZBTB18, ZBTB26, ZBTB32, ZBTB33, ZBTB6, ZBTB7A, ZBTB7B, ZBTB7C, ZEB1, ZFP42, ZFP57, ZIC1, ZIC3, ZIC4, ZIC5, ZKSCAN1, ZKSCAN5, ZNF135, ZNF136, ZNF140, ZNF143, ZNF148, ZNF16, ZNF24, ZNF263, ZNF274, ZNF282, ZNF317, ZNF341, ZNF354C, ZNF382, ZNF384, ZNF410, ZNF449, ZNF460, ZNF528, ZNF652, ZNF682, ZNF684, ZNF740, ZNF75D, ZSCAN29, ZSCAN4
